Gene lists read by software from the paper's tables and supplementary files (Rummagene). Names were converted to human gene symbols, whatever the organism studied; row order is not kept.

Genes (11): RPL12, RPL26, RPL5, RPL36, RPS17, RPS10, RPL11, RPL35A, RPL23, RPS15, RPL27
Column: fgene-05-00224.nxml--Gene
Caption: Table **2**  Differentially expressed RPs linked with human ribosomopathiesRPL5RPL11RPL12RPL23RPL26RPL27RPL35ARPL36RPS10RPS15RPS17

Paper: PMC4124534
